Source: Rummagene, which extracts columns of genes from supplementary tables. Genes are given as human symbols even where the study used another organism, and not in the table's order.

Genes (67): PRRC2C, CLPSL1, MED26, PIGK, LRP5, UBE2C, CEP20, UBASH3B, HMCN2, ZFPM2, ARMH4, TEX11, ANK2, ZNF420, NSMAF, BCOR, BCAS3, POLDIP3, DLG2, RTBDN, MGMT, PHKB, ARHGAP10, STK24, ERBB4, ICA1L, ZNF527, IMMP2L, TAPBPL, ZNF684, SCAND3, AKR1C1, ARL17B, ZMYM4, RBBP4, AQR, NOTCH2, MVB12A, UBAP1, CBX3, FCGBP, ZNF761, NBPF12, SKAP2, PSMC3, HRH1, UNC45B, FARP1, SUMF1, ACOXL, HPSE2, CCDC6, HFM1, DNAJB11, DAG1, ZNF90, SPC24, LOXL4, TBC1D3H, PID1, WAPL, ASIC2, AATF, FAM131C, HLA-DRB5, P4HA1, DPP10
Column: 12920_2015_118_MOESM7_ESM.xls-Data_S6A-Unnamed_20

Genes (23): RYR1, ZNF320, FNBP1, UNC45B, DNTTIP1, CACNA1A, AP2S1, PPEF2, C4orf51, DNAJB1, CLCNKB, HYDIN, MRPS9, ZFP69B, KIF24, SLC15A1, CROCC, ZNF813, SLC6A11, HAMP, HIVEP3, CPA6, CCDC32
Column: 12920_2015_118_MOESM7_ESM.xls-Data_S6A-Unnamed_24

Genes (73): PRTN3, MKI67, HLA-DRB1, GNL2, ERAP2, BORA, NMUR1, ZBTB35, MFSD2B, ZC3H12A, ASB13, PRIM1, CDC37, FABP1, MMP8, HNRNPH1, DTL, RAD54L, MLC1, PLAUR, GP5, ZNF155, ZSCAN18, ZNF549, FUT9, ORM1, CBX3, PRCP, SIGLEC5, CYRIB, SPATA6L, OGDHL, HBG2, SLC2A5, EFHC1, ZNF862, DDAH1, PLEKHS1, HIVEP3, RIMS2, DENND2B, CSNK1A1, TRAPPC2L, TNNT1, SLC17A7, NR1I3, NCALD, MFGE8, ITPR3, PCDHB11, SLC29A2, KCNJ12, OR7C2, RTN1, ARL17B, EFEMP2, NGDN, TTYH1, SHISAL1, MMACHC, ZNF132, NAA40, TTLL1, APOL3, RAC2, CLN3, HLA-DQA1, RAD54L2, USP18, LMNB2, CCDC7, LSS, PPFIA1
Column: 12920_2015_118_MOESM7_ESM.xls-Data_S6B-Unnamed_20

Genes (69): ZNF44, SGK3, NASP, DNM2, ZNF460, PIEZO2, PLEKHS1, MACF1, BORA, SIGLEC5, ZBTB35, ZHX2, TRAPPC2L, CDH6, NR1I3, IL27, EFHC1, ERAP2, NMUR1, ATP6V0A4, TMEM91, LMNB2, MLC1, HLA-DRB1, SLC29A2, RTN1, ETV2, SLC17A7, OR7C2, HLA-DQA1, MFGE8, TNNT1, OGDHL, NGDN, PCDHB11, TACC1, KCNJ12, CACNA1B, TTLL1, ZNF132, RAC2, HBG2, ZNF549, MKI67, SHISAL1, FABP1, MMP8, CCDC32, ZNF155, SPATA6L, PLAUR, KNL1, BTBD7, ORM1, DTL, ARHGAP25, PRTN3, EFEMP2, ZNF862, TTYH1, CDC27, DDT, ITPR3, ASB13, LSS, GP5, PDSS1, USP18, MFSD2B
Column: 12920_2015_118_MOESM7_ESM.xls-Data_S6B-Unnamed_24

Genes (75): MACF1, DNM2, LMNB2, PCDHB11, EFHC1, ZNF460, ZNF132, ASB13, APOL3, HLA-DRB1, OR7C2, SPATA6L, MFGE8, CCDC32, PRTN3, RTN1, ZNF155, ITPR3, DTL, NAA40, NGDN, KCNJ12, RAC2, ZBTB35, ATP6V0A4, GP5, TTYH1, ZNF549, USP18, NMUR1, HIVEP3, SHISAL1, TTLL1, CDC37, ZNF862, PLEKHS1, ZSCAN18, CDH6, DENND2B, FUT9, HBG2, SGK3, FABP1, ERAP2, SIGLEC5, RAD54L2, MMACHC, ARHGAP25, ETV2, PLAUR, NR1I3, MMP8, PRCP, MFSD2B, ARL17B, IL27, CYRIB, TNNT1, ORM1, TRAPPC2L, PPFIA1, BORA, RIMS2, HLA-DQA1, EFEMP2, LSS, MKI67, SLC29A2, SLC17A7, OGDHL, CACNA1B, MLC1, SLC2A5, DDAH1, CCDC7
Column: 12920_2015_118_MOESM7_ESM.xls-Data_S6B-Unnamed_31

Paper: PMC4504069
